Paper: PMC5052634
Source: Rummagene, which extracts columns of genes from supplementary tables. Genes are given as human symbols even where the study used another organism, and not in the table's order.

Column: ncomms12824-s7.xlsx-Sheet1-Unnamed_2
Caption: Supplementary Dataset 6Sanger sequencing confirmation of ASE
Genes (58): AARSD1, ACOX2, ARSA, ASPN, ATP23, C5orf46, C7, CASQ2, CAVIN2, CBR1, CDH13, CKMT2, COMMD1, CPVL, CRACR2B, CRIPTO, CTSA, CTSH, DIRAS3, DNAJC15, FAM50B, FGFBP2, FRA10AC1, GBP3, GGA3, GTF2IRD2, KIF1A, LIAT1, MAGEL2, MB, MCCC2, MEST, MFF, MYOZ1, NAP1L5, NDN, PBXIP1, PEG10, PEG3, PGM1, PLA2G5, PLAGL1, POLR2B, PRSS35, RASGRP3, RBFOX2, RETSAT, RNLS, RTL1, SERHL2, SGSM1, SIRAL2, SLC45A2, SNRPN, TMEM176A, TMEM176B, VTN, ZNF331

Column: ncomms12824.nxml--Gene
Caption: tissues. Seventeen genes had ASE in at least 50% of CHD and GTEx subjects (**Table 1**)  ASE of imprinted genes in cardiovascular tissuesZDBF2NAP1L5FAM50BPLAGL1PEG10MESTH19IGF2DLK1MEG3RTL1MAGEL2NDNSNRPNSNURFPEG3NNAT
Genes (8): FAM50B, MEST, NAP1L5, NNAT, PEG10, PEG3, PLAGL1, ZDBF2

Column: ncomms12824-s6.xlsx-Sheet1-Supplementary_Data_5_Expression_of_genes_that_are_imprinted_in_at_least_one_human_tissue
Caption: Supplementary Dataset 5Expression of genes that are imprinted in at least one human tissue
Genes (61): ANO1, ATP10A, CDKN1C, CMKLR2, CPA4, DGCR6, DGCR6L, DIRAS3, DLGAP2, DLK1, DLX5, FAM50B, GLIS3, IGF2, IGF2R, INPP5F, INS, KCNK9, KCNQ1, KLF14, L3MBTL1, LIN28B, LRRTM1, MAGEL2, MAGI2, MCTS2, MEST, MKRN3, NAA60, NAP1L5, NDN, NLRP2, NNAT, NPAP1, NTM, OSBPL5, PEG10, PEG3, PHACTR2, PHLDA2, PLAGL1, PPP1R9A, RB1, RBP5, RTL1, SGCE, SLC22A2, SLC22A3, SLC67A1, SNRPN, SNURF, TFPI2, TP73, UBE3A, WT1, ZC3H12C, ZDBF2, ZFAT, ZIM2, ZNF331, ZNF597
